Source: Rummagene, which extracts columns of genes from supplementary tables. Genes are given as human symbols even where the study used another organism, and not in the table's order.

Genes (24): ARG1, BLMH, CA10, CAT, CD99, CGREF1, COLEC12, CSF1R, CTSA, DBI, GPR37L1, MGP, NEU1, PIK3IP1, PLEC, PLOD3, PRDX2, PSMA7, SERPINB12, SERPINB3, SERPIND1, SF3A2, SHBG, TXN
Column: mmc1.docx-0-Protein_ID

Genes (14): ACE, CTSS, DCC, GM2A, IDS, LAMP2, LRP11, POMGNT1, QPCT, SCN3B, SEMA3G, SEMA6A, SLITRK1, SLITRK4
Column: mmc1.docx-3-Protein_ID

Paper: PMC12454868
